Paper: PMC4456291
Source: Rummagene, which extracts columns of genes from supplementary tables. Genes are given as human symbols even where the study used another organism, and not in the table's order.

Column: NIHMS642159-supplement-1.docx-0-Symbol
Caption: Supplement, Fig.3 & **Table 1**
Genes (31): AURKB, BIRC5, BRIP1, BUB1B, CCNA2, CCNB2, CCNE1, CCNE2, CCNF, CDC20, CDC25A, CDK1, CDK2, CDKN1B, CDKN3, CENPA, CENPF, CKS1B, CXCR3, FOXM1, GTSE1, KIF20A, MYC, PECAM1, PLK1, PLK4, PRC1, STMN1, TGFBR2, VCAN, VEGFA
